Source: Rummagene, which extracts columns of genes from supplementary tables. Genes are given as human symbols even where the study used another organism, and not in the table's order.

Genes (196): ACACA, ACVRL1, ADAM9, AMBRA1, APOC1, ARHGAP25, ARRB2, ASAP1, ATP6V1A, ATP6V1E1, ATP6V1E2, BAIAP2L1, BAX, BBS10, BBS4, BCHE, BIRC2, CAB39, CASP8, CAV3, CCL2, CCL3, CCL5, CCND3, CCR2, CDK5RAP3, CEACAM1, CHRFAM7A, CPNE1, CPNE5, CUL4A, CX3CL1, CXCL1, EGFL7, EIF2B2, EPB41L5, EXOC1, EZR, FAM110C, FOXA1, FZD5, GAB2, GHRL, GPR65, GRIK5, H1-5, H4C12, HAMP, HAS2, HAUS2, HECW2, HES1, HGS, HNRNPA1, HNRNPD, HPGD, HS3ST4, HS6ST1, HSPA1B, HSPA5, ICAM1, ID3, ID4, IFIT1, IL10, IL11, IL1B, IMPDH1, INHA, INO80B, INS, INSIG1, IREB2, IRF1, ITGB1, IWS1, JUP, KCNC1, KCNIP3, KCNK4, KDM4D, KIF5C, LAMA2, LEPROT, LFNG, LHX1, LIPN, LMBRD1, LMO1, LRAT, MACROH2A2, MAGEA3, MOS, MRPS26, MYOM1, MYORG, NALF1, NCAM2, NEFL, NFKBIA, NOA1, NOG, NOTCH4, NPM1, NR1D1, NR4A3, NRDE2, NREP, NT5C, NTN1, OR14K1, OR1A1, PARG, PDCD1, PGM2, PIN1, PKN3, PKP2, PLSCR1, PLXNB1, PNPLA8, POU4F1, PPME1, PSAP, PSMA5, PSMA6, PSMC5, PSMD12, PSMD6, PSME2, PTGIS, PXDN, RAB3D, RAB8A, RB1, RC3H2, RELA, RFX4, RHBDF2, RIPK2, RNFT1, RPS28, RSF1, RTRAF, S100A12, SCG2, SEC13, SELENOK, SELENOP, SEMA3E, SEMA6A, SFI1, SHANK3, SLC12A3, SLC25A3, SLC26A4, SLC34A1, SLC39A8, SNX1, SOD1, SSH3, STK11, STXBP3, SYNJ2BP, SYT12, TARBP2, TBC1D7, TBX1, TECR, TESMIN, TIGAR, TIMP1, TNFSF11, TP73, TREML1, TRPC3, TRPC6, TRPV2, TXNDC16, TYRO3, UBA6, UBE2D2, UBE2D3, UNC119, VNN1, VPS36, WDR1, WDR77, WLS, WWC3, XPO1, XRCC1, ZBTB48, ZEB2, ZNF830, ZYX
Column: bt-30-1-98-supple2.xlsx-GO_BP-Unnamed_658

Genes (195): ACOD1, ACOXL, ACVRL1, ADAM9, AP1M1, AQP9, ARHGAP9, ARID4A, ASAH2, ATP6V1B2, ATXN1L, AXL, BCL10, BIRC2, BNIP3L, BRINP2, BSG, C7, CACNA2D2, CCL19, CCL2, CCL3, CCL4, CD200, CD28, CD6, CDK5RAP1, COL23A1, CUL3, CUL7, CXCL2, CYP7B1, DNAJC27, DOCK7, EIF1AD, EIF2B5, ENTPD4, EPC1, F11R, FA2H, FADD, FCHSD1, FOXA2, FOXRED1, GHRL, GPAM, GPIHBP1, GRHL2, GRIN1, H1-6, H2BC9, H4C11, HAS3, HEPHL1, HGF, HIF1A, HLF, HMGCL, HNRNPA2B1, HNRNPF, HRAS, HS3ST3B1, HSF1, ID4, IFIT3, IL12A, IL15, IL1R1, IL1R2, IL1RN, IL20RB, IMPDH2, INAVA, INHBA, INSR, IRF6, IST1, ITPR1, JCAD, KARS1, KCNAB3, KCNC2, KIT, LEF1, LGALS9, LIG3, LMO2, LRP8, MAGI2, MAP4K4, MAPK13, MAPKAPK3, MAPT, MEN1, MESP1, MRPL47, MRPS24, MRTO4, NCK1, NEK2, NFKBIL1, NPHS1, NR1D2, NUMA1, OR1D5, OR2W3, PAM, PDCD2, PDCL, PDE3B, PECAM1, PEG3, PGK1, PIAS2, PID1, PIK3CA, PIP4K2A, PKIA, PKIB, PLA2G1B, PLA2G4C, PLCH2, PLEKHM1, PLXNB3, PML, POU3F3, POU4F2, PPP2R5B, PRKACA, PRKAG2, PSMA6, PSMA7, PSMC6, PSMD13, PSMD6, PSPH, PTGES, PTGS2, PTK2, PTPN12, PYGL, RAB17, RAD23B, RAN, REST, RGS2, RHOG, RIPK2, RNF111, RPS29, RPTOR, RUNX2, S100A13, SAA1, SAMD4B, SDC2, SEC22B, SELPLG, SERTAD1, SFTPB, SGK1, SINHCAF, SKAP1, SLC12A4, SLC20A1, SMAD7, STING1, STX1A, SYDE2, SYT10, TAOK1, TBP, TBX2, THAP1, TIGD5, TIMP2, TMEM67, TPD52L1, TRPC6, TRPM2, TTC21B, TULP1, UBE2D3, UBE2N, UBXN1, VIM, VTCN1, WASL, WDR1, WDR77, XIAP, XRCC2, YBX3, YY1, ZC3H12A
Column: bt-30-1-98-supple2.xlsx-GO_BP-Unnamed_659

Genes (196): ABCB1, AHI1, ALDH8A1, ANTXR1, ANXA6, AQP5, ARF6, ARHGDIB, ARID4B, ARSA, ATP2B4, ATP6V0B, ATP6V0C, ATRX, ATXN1L, BCL10, BIRC3, BIRC5, BNIP3L, BOK, C15orf62, CARMIL1, CBFA2T2, CCL11, CCL21, CCL5, CD300E, CD34, CD4, CDC42, CDK1, CEP41, CEP70, CGNL1, CUL2, CXCL12, CXCL3, CXCR4, DAZ4, DEDD, DERA, DLL4, DNAH17, DUSP26, ERAP1, FADD, FOXA3, FZR1, GDA, GRAP2, GRIN2A, H2AX, H4C3, HAMP, HAND1, HAP1, HDC, HERPUD1, HINT1, HMGA1, HMGB1, HNRNPC, HNRNPH1, HS3ST3A1, HSF1, HSPB1, IDH2, IFNA1, IL12B, IL17A, IL1R2, IL1RN, IL2, INHBB, INSRR, IRS1, ITGA2, JAK3, KCNC3, KIAA0319, KIDINS220, KNDC1, LAMA5, LIMS1, LMO7, LST1, MAPKAPK2, MARK3, MCTP1, MDFIC, MGAM, MMP25, MRE11, MRPS15, MTDH, MVB12B, MYOT, NDC1, NDN, NF1, NGFR, NPFF, NR1D1, NTRK1, OR1E1, OR2T8, OSTC, P2RY12, PDCD1LG2, PDE4B, PDE4D, PDGFA, PDGFC, PHIP, PIM1, PIP4K2C, PKD1, PLCE1, PMAIP1, PMM1, PPP1R8, PPP3CA, PRKACB, PRKCA, PRKCD, PRKDC, PRMT2, PSEN1, PSMA7, PSMD1, PSME1, PTGDS, PTHLH, PTPN1, PTPRJ, RAB29, RAB7B, RAC2, RALA, RANGAP1, RBBP5, RBM22, RDH8, RET, RFWD3, RGS4, RTKN, S100P, SCGB2A1, SEMA6D, SEMG1, SERPINB3, SERPINF1, SH3RF1, SIX4, SKAP1, SLC15A1, SLC20A2, SOCS6, SPOCK3, STIM2, STX3, STYXL1, SYK, SYT10, TACSTD2, TAS2R3, TBC1D14, TBX5, TCP11, THOC5, TIMP3, TLR9, TMEM179B, TMEM231, TNFRSF10C, TNFRSF14, TRAF2, TRIL, TSNAX, TTPA, UBE2E1, UBE2V1, UCN, UCP2, UEVLD, UGGT1, UNCX, UQCC2, USP8, VIP, VPS28, WDR1, XCL1, XRCC3, ZFP36
Column: bt-30-1-98-supple2.xlsx-GO_BP-Unnamed_660

Genes (194): ABCG1, ACACA, ACTB, AOC3, AP1AR, APOBEC1, AR, AREG, ARHGEF5, ARSB, ASPN, ATP6V0E1, ATP6V1C1, AXL, BARHL1, BCL2, BICD1, BIRC3, C5AR1, CALM2, CARD14, CAV1, CCL24, CD14, CD276, CD36, CDC73, CDYL, CEACAM1, CFI, CNTN2, COX8C, CRBN, CUL1, CXCL6, DNAJB2, EGLN1, ELAPOR1, ELMOD3, FAT4, FEZF2, FRMD5, GINS1, GOSR2, GPATCH3, GRIN2C, GSDMD, GSTP1, H2BC5, H4C8, HEXA, HIC1, HMGB2, HMOX1, HNF4A, HNRNPD, HNRNPH2, HS3ST2, HSP90AA1, HSP90AB1, IFI16, IFIH1, IFNA2, IL13, IL18, IL20RA, IL21, IL3, IL4, INHA, INHBC, INPP5K, IPO9, ITGA3, KCNC4, KIF20B, KRAS, LAMB1, LATS1, LHB, LMX1A, LPXN, LRIG2, MAPKAPK3, MARK4, MAVS, MAZ, MED12, MEX3D, MICAL1, MRPS11, MRS2, MYADM, NDRG3, NDUFA13, NELFE, NEXMIF, NF2, NKX2-2, NOG, NR1H2, NSDHL, NSMCE3, NTRK3, OR1E2, OR2T3, PCSK5, PDX1, PECAM1, PGAP1, PIK3CG, PILRB, PITPNM1, PIWIL2, PJA2, PKHD1, PLA2G2F, PLCB2, PLIN5, PML, POU5F1, PPP1R9A, PPP2R1A, PPP3CB, PRKACG, PRKCE, PRMT1, PSMB1, PSMD2, PSMD6, PSME2, PTPN1, PTPRC, PTPRS, PYM1, QSOX1, RAB11A, RAB11B, RAB1A, RAB29, RAP1B, RARA, RCC2, RERE, RFX3, RSAD1, RUNX3, RYR2, SCARA3, SCGB2A2, SDC1, SERPINB12, SERPINB3, SERPINB6, SERPINF1, SKAP2, SLC13A3, SLC15A2, SLF2, SLN, SORL1, SPAG4, SSNA1, STAC2, STMN3, STX4, SUFU, SYT8, TAOK2, TAOK3, TAS2R4, TBC1D10C, TBXA2R, TESK1, TIMP4, TM9SF4, TNFRSF10B, TNN, TPGS1, TRAF6, TREM2, TSPY1, UBE2E2, UBE2V2, UFD1, UNK, VARS2, VDR, WIPF3, WNT1, XRCC4, YTHDF2, ZBTB14, ZNF335
Column: bt-30-1-98-supple2.xlsx-GO_BP-Unnamed_661

Genes (193): ABCG1, ABHD17B, ACVR2A, AIMP1, AIMP2, AKIRIN1, ANGPT4, AOAH, AP3D1, APEX1, APOC2, ARF1, ASF1B, ATG3, ATP6V0D1, ATP6V1E1, ATP7A, ATP8A2, ATRX, BIRC7, BLOC1S4, BTRC, CACNA2D2, CALM1, CALM3, CARD10, CASP9, CCDC88A, CCL19, CCL5, CD44, CD80, CDC42, CHCHD10, CHRD, CUEDC2, CX3CL1, CXCL11, DHFR, DNAJA1, DYNLL1, ELMO2, ESRP1, FIS1, FMN2, FOXO4, H2BC17, H2BC3, H4C2, HDAC7, HEPH, HIF1A, HMGB3, HNF4G, HNRNPA1, HNRNPH3, HNRNPU, HS3ST1, HSP90AB1, HSPA1A, IFI16, IFI27, IFNA4, IL20RB, IL4, IL6, ILK, INHBA, INPP5K, INS, IRAK1, ISL1, ITGA5, JHY, KALRN, LAMB2, LHCGR, LMO1, MAGI2, MAN2B1, MAPK1, MRPL45, MRPS9, MS4A1, MSH2, NALF1, NDC1, NDFIP1, NEDD4, NEK5, NKX3-1, NOP53, NPHP1, NR1H4, NR2F2, OAZ3, OR10R2, PAF1, PBX1, PCYT1B, PDE4D, PEAR1, PF4, PFKM, PIK3R1, PIM3, PLAUR, PLCB3, PLCH2, PPFIA1, PRCP, PRDX2, PREPL, PRKAA1, PRKCD, PRKCG, PRL, PSMB2, PSMD3, PTAFR, PTEN, PTPN2, PTPN6, PTPN9, PTPRD, PTX3, RAN, RARA, RARB, RBM23, RELB, RGS2, RHEB, RHOA, RIC1, RIPK2, RNLS, ROR1, RPTOR, SCARB1, SCARF1, SCGB1A1, SCP2, SEC13, SERPINB4, SERPINE2, SERPING1, SET, SETD2, SLC30A5, SLC34A1, SLIT2, SNAP25, SOX9, SPAM1, SRR, SSH2, ST6GALNAC6, STBD1, STING1, STXBP1, SUMO1, SYT7, TAS2R16, TBC1D10C, TBCCD1, TBX3, TMC3, TMSB10, TNFRSF10A, TNFRSF12A, TNIP2, TREM1, TRPV1, TSC1, TTK, UBAP1, UBE2G1, UBE2J1, UBQLN4, USP38, VAMP8, VEGFA, VPS33A, WDR48, WEE2, WLS, WNT10B, XRCC5, YY1AP1, ZEB2, ZNF335, ZNF8
Column: bt-30-1-98-supple2.xlsx-GO_BP-Unnamed_662

Genes (191): ABCC6, ACACB, ADAMTS1, ADIPOQ, AIMP2, ANGPT4, ANXA2, APLP1, APOC2, ARHGEF2, ASB4, ATF7IP, ATP6V1A, AZI2, BAK1, BCL2, BFAR, BICD1, BLOC1S3, BMP15, C21orf91, CAV3, CBL, CBX8, CCK, CCL19, CCL21, CCND3, CCR2, CD19, CD86, CDC42, CEACAM1, CFLAR, CHDH, CHMP4A, CIP2A, CLPSL1, CNBP, CNOT9, CPNE6, CPTP, CXCL5, DHFR, DMRTA2, DPF2, E2F8, ENTPD1, ERBIN, EZR, FABP9, FEZ2, GUCY2D, H2BC21, H4C5, HAP1, HAPLN2, HDAC3, HES1, HES2, HIF1A, HIP1, HLCS, HMGN1, HNRNPA2B1, HNRNPK, HSPA13, HSPA1A, HSPA1B, HSPD1, HYAL2, IDH2, IDO1, IFIT1, IFNA5, IFNG, IL5, IMPACT, INHA, INHBB, INSR, IRAK2, ITGA1, ITGA2, ITGB1BP1, KCND1, KIF7, KIR3DS1, KLF7, LHX1, LPIN2, MAGI2, MANBA, MAP1S, MAPK11, MCC, MRPS6, MSH3, MUL1, MYOZ2, NAT10, NCKIPSD, NEUROD4, NKX6-1, NPHS1, NR3C2, NR4A3, ODF2, ONECUT1, OR1G1, OR2T29, PAM16, PC, PDPK1, PFKM, PGLYRP1, PHOX2A, PIK3CG, PIK3R2, PKD1L3, PLCG1, PPARG, PPIP5K1, PPM1A, PPP2R5B, PRAMEF4, PRDM14, PRKAA2, PRKAG1, PRKCE, PRLR, PSMB2, PSMB3, PSMD4, PTGIS, PTPN11, RARB, RARG, RGS4, RLIM, RNF26, ROR2, RSF1, SARNP, SASH3, SDC4, SEC14L1, SEC24C, SELL, SERPINB13, SHROOM2, SLC18A3, SLC1A3, SLC2A3, SLC8B1, SMPD3, SNCA, SPAST, SPATA31A3, SPHK2, SPTBN4, STMN1, STX18, STXBP2, SV2A, TAOK1, TAS1R2, TAS2R1, TBC1D3F, TCTN2, TFRC, TGFB1, TNF, TNKS, TRIAP1, TRIM34, TSC2, UBE2G2, UFD1, UNC119, USF1, USP32, VPREB3, VPS16, VSNL1, WASL, WDR11, WFDC1, WNT16, XBP1, YY1
Column: bt-30-1-98-supple2.xlsx-GO_BP-Unnamed_663

Genes (193): ABCB4, ACER2, ADGRG1, ADIPOR2, AIFM1, ANXA2, ARHGEF5, ARL13A, AS3MT, ASPDH, ASPH, ATOH1, ATP2C2, AURKA, BECN1, BID, BIRC2, BLK, BLM, C7, CAB39, CALM1, CCK, CCL21, CCL3, CCND1, CD74, CDC6, CDK5R1, CDK5RAP2, CEP290, CNOT6, CX3CL1, CXCL16, DHX58, DMAP1, DRAXIN, DUOX1, EIF3E, ENPP2, ENTPD2, EPS8L2, FABP12, FBXW7, FEZ1, FIG4, G6PC2, GFM2, GPR148, GSKIP, GYPA, H3-3A, H3C1, H4C13, HES5, HMGA1, HMGA2, HMGCL, HNRNPAB, HNRNPL, HNRNPU, HOXA3, HSPA1B, HSPE1, IFNA2, IFNA6, IL23A, IL6, IL6R, ING1, INHBA, INS, IQCB1, IREB2, ITGA2, ITGA3, ITGB1, JCAD, KCND2, KCNG4, KIT, KLHL6, LIF, LMX1B, LNX1, LRRTM1, LUC7L, MAP2K5, MAP4K4, MAP9, MBL2, MCL1, MED1, MED12, METTL14, MMP2, MPZL1, MRPS5, MYOCD, MZF1, NDST1, NME1, NMRAL1, NPM1, NUMA1, OGFOD1, OTOR, OVOL2, PAIP2B, PCCA, PDZD7, PGR, PID1, PIK3R1, PKD1, PKD2, PLAA, PLCG2, PLEK, PLXNA3, POLD4, POLR1E, PPP3CA, PPT1, PRAMEF5, PRDM1, PRKAG2, PRKAR1A, PRNP, PSMB3, PSMD5, PTTG1, PTTG1IP, QSOX1, RAD18, RARG, RARRES2, RENBP, REST, RGPD5, RHEB, RNFT1, ROBO1, SELENOS, SEMA3F, SENP7, SFTPD, SHANK3, SHLD2, SIX4, SLC20A1, SLC2A5, SNTA1, SPATA31A5, SPG7, STAC2, STOML2, SUPT6H, TAS2R9, TBPL1, TCF7L2, TGFB1, TGFB2, TIMM21, TNFAIP3, TNFSF11, TNFSF18, TRADD, TREM2, TRIB3, TSG101, TSN, UBE2H, UBE2K, UBXN1, UNC5C, UNG, USP14, VAMP4, VEGFA, VLDLR, VPS35, VTCN1, WAC, WFS1, WNK1, WNT16, WNT3A, WRAP73, XIAP, XPA, ZBP1, ZW10
Column: bt-30-1-98-supple2.xlsx-GO_BP-Unnamed_664

Genes (194): ACACA, ACACB, ACP5, AHI1, ALDH1A2, APLP2, APOA1, APOC1, AQP9, ARG1, ARHGAP4, ATP6V1B1, ATP6V1F, BBS2, BCL10, BCL2, BIRC6, BTG1, BUB3, C5, CALCR, CALR, CARMIL1, CD40, CD46, CD59, CD80, CDA, CDC20, CFAP410, CHP2, CLMN, CLSTN2, CXCL11, CXCL6, CXCL8, CYRIB, DACT1, DEFB103B, DHTKD1, DNAH11, EDEM2, EXOSC5, FKBPL, GARNL3, GPR149, GRHL2, GYPB, H2AJ, H3-3B, H3C4, H4C14, HAMP, HINT1, HMGCR, HMHB1, HMOX1, HNRNPC, HOXA5, HSF1, HSP90AA1, HSPA2, HYAL2, IFNA7, IFNAR2, IL6R, ING2, INHBB, IRAK1, ITGA4, ITPR3, KCNB2, KCND3, KCNT2, KLF4, LGMN, LHX3, LIMK2, LRRTM3, MAPK1, MBIP, MIF4GD, MRPL41, MST1R, MTA3, MYLK2, MYO1G, NANOG, NCK2, NEFM, NME2, NOD2, NRAP, NUMB, OPHN1, OR3A3, ORC1, OSTN, P2RY12, PCARE, PCCB, PDE3B, PDPK1, PDX1, PEAR1, PER2, PF4, PFN2, PGLYRP1, PGLYRP4, PHIP, PIDD1, PIK3R1, PIWIL1, PKD1, PKD2, PKLR, PLAA, PLPPR2, PNPT1, PPARA, PPP3CB, PRAMEF9, PRKAR1B, PRL, PSMB4, PTDSS1, PTGS1, PTPN6, RAC1, RAPGEF2, RARRES2, RBBP6, RBM15, RBM22, RC3H2, RET, RFNG, RIT2, RNF8, ROBO2, ROCK2, SCO2, SDC1, SDC4, SERPINA5, SERPINF1, SERPINF2, SGTA, SH3RF1, SLC11A1, SLC20A2, SLC3A2, SLURP2, SNX4, SNX9, SOCS3, SOHLH1, SPAG6, SPG7, SPSB2, SPTA1, SPTBN4, STRADB, STX5, STXBP6, SYNPO2L, TAS2R8, TCIM, TGFB2, TGFB3, TLR10, TNIP2, TNNI3, TNRC6C, TPCN1, TRIM15, TRPV1, TSNAX, TSPY3, UBE2I, UMOD, UQCC1, USP1, USP8, VAMP1, VEGFB, VPS28, WASHC5, WNT4, WNT5A, XPO1, ZBTB35, ZC3H12A
Column: bt-30-1-98-supple2.xlsx-GO_BP-Unnamed_665

Genes (193): AADAT, ACOX1, ACTN4, ACVRL1, ADGRV1, ALS2, AMOTL2, APBA1, APOC3, APPL2, AQP9, ARHGEF7, ASIP, ATP6V0B, ATP6V1B2, ATP6V1G2, AURKB, BBS4, BCAS3, BCL6, BMI1, BRWD1, BTRC, CACNA2D4, CASP10, CCNB1IP1, CD177, CD36, CD40LG, CD86, CDC20, CEP135, CEP76, CERK, CXCL10, CXCR1, DOCK10, DUSP21, ENPP3, ERBIN, FOXRED1, FZR1, GGNBP2, GHRL, GOLPH3, GRXCR1, H1-1, H3C3, HCK, HECW2, HIP1R, HK2, HMBS, HMGCS1, HNRNPD, HOXB6, HSP90AB1, HSPA1A, HSPA5, HTR2A, IFIH1, IFNA8, IFNB1, IL33, IL6ST, IMPACT, INHA, INPP5K, IP6K1, IRAK2, IRF3, IRS2, ITGAV, ITGB1, ITSN1, JUN, KBTBD8, KCNE1, KIF14, KPNB1, LCN2, LGMN, LOXL2, LRP6, MAGEC2, MAPK3, MARF1, MDFI, MEIS3, MFNG, MRPL40, MT3, NDC1, NEFH, NEK5, NLGN3, NOD2, NODAL, NR4A1, NRROS, NTF3, NUP133, OGT, ORC2, OSBPL2, OVOL1, P2RX6, P3H1, PARP14, PFN1, PGLYRP1, PHF1, PI15, PIK3R2, PKD2, PKM, PKN3, PLA2G7, PLEKHG2, PLK1, PLXNA3, POF1B, PPARD, PPP3CA, PRAMEF10, PRKAR2A, PRKCA, PSCA, PSEN1, PSMB4, PSMB5, PTGS2, PTPN1, PTPN11, PTPN14, RAB11A, RAB11FIP1, RAC3, RANGRF, RB1, RBBP8, REG1A, RHAG, RIMS2, RIPK1, RIPK2, RNF5, RORA, RTRAF, SACK1D, SLC22A1, SLC4A5, SLC5A1, SLIT2, SLPI, SMOC2, SPTBN1, SRI, SRR, STRADB, STRIP1, STYX, TAS2R7, TCF21, TEX19, TGFBR1, TGFBR2, TLCD3B, TNFSF18, TNNT2, TRIM25, TRIM56, TRIP13, TRIP4, TSPY4, TTN, TUBB2B, UBAC2, UBE2L3, UPK3A, URI1, USP31, UVRAG, VAMP2, VEGFC, VTN, XBP1, XCL1, XKR7, YWHAB, ZNF136, ZNF430, ZPR1
Column: bt-30-1-98-supple2.xlsx-GO_BP-Unnamed_666

Genes (195): ACTN1, AGK, AP1AR, APOC2, AQP12A, ARG2, ARHGAP44, ASF1B, ASNS, ATAT1, ATP6V0C, ATRAID, BARD1, BARHL2, BCL3, BCR, BMAL1, C5AR1, CAMK2N1, CAPZA3, CARD9, CASQ2, CATSPERG, CCAR1, CD1C, CD44, CDC25A, CDK5RAP1, CDK5RAP3, CDT1, CHID1, CHTF18, COA8, CRBN, CRIPTO, CROCC, CX3CL1, CXCR2, DIXDC1, DNAJB9, DNAJC15, EIF4E3, EIF4ENIF1, ELOVL5, ERAP1, FEZF1, FIG4, FOXA1, FURIN, FXYD1, GLP2R, GYPC, H3C6, HCLS1, HDAC3, HLA-G, HMGCS2, HNRNPK, HNRNPU, HOXC10, HPCA, HSD17B10, HSPA1B, HTR2B, IFIH1, IFNA10, IFNG, IFT20, IFT74, IGF1, IL7, INAVA, INHBA, INS, IRF1, IRF3, IRF5, IRGM, ITGB1, ITGB2, KCNA1, KLHL12, LARP6, LGALS1, LHX5, LMF1, LNPEP, LRP5, MAPK1, MAPK7, METTL14, MGST1, MIXL1, MKS1, MRPL38, MRPL43, MRPL44, MTCP1, MYOCD, MYOZ1, NDST1, NEFL, NHERF1, NOS3, NTN1, NTRK3, ONECUT2, OR6V1, ORC4, OSBPL2, OTULIN, PDGFA, PDPK1, PGF, PIK3CA, PIN1, PKLR, PLA2G1B, PLCB2, PLXNB1, PPARG, PPP1R9A, PPP2R5B, PRSS53, PSMB5, PSMB6, PSMD7, PSMG2, PTPN1, PTPRA, PTPRC, PTTG1, RAB29, RAG1, RBBP4, REG1B, RETN, RIMKLB, RIOK2, RIPK1, RIPK2, RNF113A, RNF150, RNF8, RPS27L, RPTOR, RSF1, SAFB2, SDCBP, SEH1L, SELE, SHC1, SLC22A4, SLC5A2, SNAP23, SNX16, SQSTM1, SSH1, ST8SIA3, STAB2, STAC, STAC2, STAM, STAT3, STIL, SYNGR1, TAF1, TAS2R13, TGIF2, TH, THBS4, TNFSF8, TNMD, TP53, TREM2, TSPY8, UBE2N, ULBP3, ULK2, USP13, USP30, VAMP7, VCP, VDR, VTN, VWC2, WAS, XIAP, XK, YWHAZ, ZBP1, ZC3H12A, ZFP36, ZNF140, ZNF703
Column: bt-30-1-98-supple2.xlsx-GO_BP-Unnamed_667

Genes (188): AARS2, ADAM9, ADGRB1, AKAP6, ALKAL1, AMIGO2, ANLN, AOX1, APBA2, APC, APOA1, APOD, ARFGAP2, ARHGDIA, ARV1, ASAH1, ATF7IP, ATP13A5, ATP6V0B, ATP6V1C1, ATP6V1E2, BAG4, BAIAP3, BCL6, BMP4, BTG2, C3, CALM2, CAMK2A, CAPN2, CARD9, CD3D, CDC25B, CDC42, CDC50A, CDK5RAP3, CELSR1, CEP57, CERS2, CGB7, CLSPN, COPS7B, CUL4B, DOCK10, ECSCR, EIF2B5, EIF6, FHDC1, FOXA2, FUZ, FXYD3, GPRC5B, H3C11, HBA1, HCRTR1, HMGB1, HNRNPD, HNRNPL, HRAS, HS6ST1, HSPA2, HSPB1, HTR2C, IFI16, IFNA13, IFNA2, IFNG, IFNK, IFT56, IFT74, IL10, IL11, IMPACT, INHBB, INSL3, IRF4, IRS1, ITGB1BP1, ITGB3, KAT2B, KCNA2, KCNK6, KIR2DL4, KLHL22, KREMEN1, KRT1, LOC102724197, LPGAT1, LY86, MAPK13, MAPK3, MDM2, MED1, MIER1, MIOX, MMUT, MOAP1, MPV17L2, MRPL36, MUL1, MYO1G, NDUFA13, NEK3, NEURL1, NOTCH1, NT5C3A, NUMA1, OR2A12, ORC5, PCGF2, PCK1, PCSK6, PEX14, PGK1, PIN1, PITX1, PKM, PLCB3, PMAIP1, POMC, PPCDC, PRCC, PRKAR2B, PRKCA, PRKCB, PRSS38, PSEN1, PSMB6, PSMB7, PSMC1, PSMD8, PTPN3, PTPRC, PTPRN, RAB11A, RAG2, RAP1A, RBBP7, RBP4, RELA, RIMS2, RNF6, RPS6KA3, SART1, SCG3, SDC1, SELP, SEMA3E, SEMA4A, SEMA4C, SERPINF1, SFRP1, SIX1, SLC22A5, SLC5A3, SLIT2, SNAP25, SOHLH1, SRCIN1, STIM1, STIMATE, STRADB, STX1A, STYXL1, SYK, SYNGR1, TAF9, TAOK1, TAS2R10, TEK, THRA, THY1, TMEM100, TMEM14B, TNFRSF11A, TNFRSF4, TP53INP2, TRPV1, UBE2V1, UCHL5, UMODL1, WAS, WIPF1, WNT3, YWHAE, YY2, ZFP36, ZP4
Column: bt-30-1-98-supple2.xlsx-GO_BP-Unnamed_668

Genes (185): ABCC8, ABHD5, ACKR3, ADGRV1, APEX1, APOC3, APOE, AR, ARHGAP40, ARNT, ASB1, ATP5IF1, ATP6V0A1, ATP6V1E1, B2M, BBOF1, BCL10, BCL11A, BCL2L1, BIRC5, C4A, CA2, CALM3, CAMK2B, CCDC88A, CD244, CD36, CD40LG, CDC25C, CDK5R1, CEP126, CEP63, COA1, CUL4A, DNAJA3, DOK2, EPX, ESPL1, EXO1, FBXW7, FGF18, FGF19, FGF23, FOXA2, FOXA3, GNA14, GNG12, GSTO1, H3C13, H3C8, HACD3, HDAC3, HECW2, HMGB2, HNRNPK, HNRNPU, HPS4, HPX, HRAS, HSP90AA1, HTR2A, HTR6, HTT, ICAM5, IFNA14, IFNGR1, IFT122, IL12A, IL18RAP, IL27RA, INHBC, INSL4, IRAG2, ISL1, ITGB5, JAG2, KCND2, KCNF1, KL, KLKB1, KMT2B, KRT2, L1CAM, LHX1, LHX9, LRP12, LRRTM1, LZTS3, MAP2K6, MATN4, MED25, MEIKIN, MEN1, MICB, MIEF1, MPHOSPH8, MRPL34, MYBPC3, NEO1, NOD2, NOTCH3, NSD2, NUCKS1, NXT1, ODF2, OR2A1, OSTN, OVOL1, P2RY12, PAFAH1B1, PCID2, PDCD1LG2, PDGFB, PDGFD, PDP2, PGM5, PIN4, PINK1, PIPOX, PITX2, PLAT, PLCG1, PML, PRKAA1, PRKCA, PRKCE, PRLH, PSMB2, PSMB7, PTPN2, PTPRJ, PTPRN2, PTTG1IP, PTX3, RARA, RASAL1, RASIP1, RBBP8, RET, RHOU, ROBO1, RORA, RPUSD4, RRM1, RSAD2, RTN4, SDC4, SELL, SEMA4A, SERPINA1, SERPINB12, SFPQ, SFRP1, SGTA, SHMT1, SLC6A5, SLN, SMAP1, SMPD3, SNCA, SNX9, SOX6, SPOPL, SSH2, STX3, SYN1, SYT17, TAS2R14, TBL1X, TERT, THRB, TIPE2, TMEM203, TRIB3, TRIP13, TSPYL2, TXN, UBE2V2, USP7, WFS1, WNK4, WNT5A, ZBTB16, ZFAND6, ZNRF1
Column: bt-30-1-98-supple2.xlsx-GO_BP-Unnamed_669

Genes (183): ABHD17C, ABLIM1, ACVRL1, ADIPOQ, ANAPC5, APOC2, ATP6V1G2, ATR, BAIAP2L1, BAX, BCL2L1, BCL6, BLM, BMAL1, BTG2, C4B, CA7, CARNS1, CASR, CATSPER3, CCAR2, CCN3, CD1C, CD200R1L, CD36, CD3E, CD59, CDC27, CDK5RAP2, CDYL, CENPT, CEP57, CIAPIN1, CITED1, CUL7, CXCL10, CYREN, CYTIP, DDX25, DGKI, DYSF, ELOC, ENPP1, EXOSC10, FAM135B, FBXL20, FEV, FGF17, FGF23, FOSL1, GDF15, GNAT3, H3C12, HACE1, HBA2, HDAC2, HIF1AN, HMGCR, HNF4A, HNRNPL, HOMER3, HOOK3, HRH4, HSF1, HSP90AA1, HSP90AB1, HTR2B, HUS1, IER3, IFNB1, IFNGR2, IGF1R, IL12B, IL36R, IMPG2, ISL1, ISLR, IST1, ITGA2, ITPR2, JAK2, KCNE1, KCNG1, KDM7A, KNG1, KY, LRP2, MBD3L4, MCPH1, MET, MIF, MRPL32, MYC, NEUROD1, NFKBIZ, NR1H4, NRP2, NSMCE3, OPHN1, OTUD4, OTUD7B, PA2G4, PCNA, PDE8A, PDGFRA, PDX1, PDXP, PF4, PI3, PIK3C2A, PIK3CA, PITX3, PKD1, PKN1, PLAU, PLCG2, PLN, PLXNA3, PPP1CA, PPP1R15B, PRKCD, PSMB8, PSMD9, PTPN6, PTPRR, RAB37, RARB, RBM15, RHOA, RHOD, RIOK2, ROBO2, RORA, RPE, RYK, SCIN, SCUBE1, SDCBP, SEC16B, SEMA3G, SERPINB11, SERPINE1, SFRP1, SFRP2, SH2D2A, SHH, SHMT2, SIX4, SKOR1, SLC10A6, SLC30A1, SMC1A, SMPD3, SNAP25, SOD1, SPANXB1, SPX, ST3GAL2, STX4, SURF1, SYP, TENM3, TFAP2B, TIAL1, TLN1, TLX1, TMBIM1, TOLLIP, TRIM36, TRIM8, TRIP12, UBA52, UBAP1, UBE3A, USP29, VAPA, WNK3, WNT3A, WNT5A, WRN, ZNF148, ZP3, ZPR1
Column: bt-30-1-98-supple2.xlsx-GO_BP-Unnamed_670

Genes (186): ACACB, ACTG1, ADGRD2, AGFG1, AGTRAP, ANAPC7, ANGPTL4, APOD, ARG1, ASS1, ATP6AP1, ATP6V0A1, AUNIP, BAP1, BARD1, BCL11A, BFAR, C6orf120, CACNA1A, CAMK2D, CARMIL1, CCDC40, CCNB1, CCP110, CD14, CD151, CD1D, CD38, CD3G, CD44, CDY2A, CFP, CGB7, CPTP, CRTC3, CUL5, CUL7, CXCL12, CXCL9, DOK4, DUSP16, EDC3, ELOVL1, ENC1, EXOC4, FAM20C, FGD3, FGF16, FSCN3, FZD5, GADD45B, GDPD5, GJA10, GJB7, GPAM, GPRC5A, H3C10, HAND1, HAUS7, HBM, HDAC7, HMOX1, HNF4G, HOMER2, HPSE2, HR, HRC, HSP90AB1, HSPA1A, HTR2C, IAPP, IFNA16, IFNG, IGF1, IGF2, IL13, IL16, IL18R1, IL26, INS, IRGM, IRS1, ITGA1, ITGA2B, ITGA4, JAK2, JAK3, KCNH1, KDM4D, LAMA2, LIMK1, LRP6, LRP8, LUM, MAPK8, MBD3L3, MIB1, MIDN, MIF, MRPL11, NAA10, NCKAP1L, NDST1, NECTIN2, NEUROD2, NKX6-2, NLRX1, NOD2, NOVA1, NR2F2, NRP1, NUP54, ONECUT1, PAK1, PCID2, PCK2, PDGFA, PDIA2, PEBP1, PF4, PIK3CA, PIK3CB, PKD1, PKN2, POU2F1, PPP1R11, PRNP, PSMB8, PSMC5, PSMD10, PTPN11, RAB17, RARG, RARRES2, RBX1, RGMA, ROCK1, RORC, RPN1, S100A1, SCARB1, SELENOK, SERPINA4, SFTPD, SHANK1, SLC10A5, SLC25A6, SLC30A10, SLC44A4, SLIT2, SMYD3, SNCA, SPANXA2, SPARC, SRGAP2C, STRA6, STX5, SUFU, SUMO1, SYT1, SYT12, TCAP, TIMP4, TLX2, TOMM7, TPCN1, TREM2, TRPM4, TRPV4, TSC1, TTBK1, TTC17, UBB, UBL7, USP37, VAMP2, VNN1, WASHC5, WNK2, WNT3A, WRAP73, WT1, XBP1, ZNF157, ZNF586, ZYX
Column: bt-30-1-98-supple2.xlsx-GO_BP-Unnamed_671

Genes (187): ACHE, ACP4, ACTR3C, ADAMTS9, ANGPTL1, APOA1, APOE, AR, ARG2, ARHGAP9, ARNT, ATP6AP1, ATP6V1G2, AVEN, AXIN2, BAX, BBS2, BCR, BRSK2, BUB1B, CACNA1C, CACNA2D1, CACNB3, CALM3, CAMK2G, CAPRIN1, CCDC14, CCN1, CD19, CD2, CD247, CD47, CDC25B, CDK1, CDK10, CHP2, CLDN5, CNOT11, CNOT6, COL18A1, CUL4A, DDX28, EI24, EIF2AK3, EIF6, ENAH, EOMES, FAR2, FERMT1, FOXA1, GAL, GBA2, GPR65, GSK3A, H3C2, HBB, HES3, HFE, HNMT, HOMER1, HOXA1, HPCA, HSD17B4, HSPA8, HTR3B, HTR6, HUS1, ICAM1, IFNA17, IFNG, IFRD1, IFT57, IFT74, IGF1, IL15, IL20, ILK, INPP5D, IQGAP1, ITGA2, ITGAL, JAK3, JARID2, KALRN, KCNH1, KDM3A, KLHL42, LIME1, LITAF, LLGL1, LYL1, MAGEC2, MAGEL2, MAP2K4, MAP4K2, MAPK11, MLH1, MPC1L, MRPL9, MSN, MYL3, NDEL1, NDFIP1, NEUROG1, NOVA2, ONECUT1, P2RX7, P2RY12, PAFAH1B1, PAPLN, PDGFB, PDGFRB, PDPK1, PELI1, PFN1, PGC, PICK1, PIK3CB, PIK3CG, PKD2, PLCL1, PLOD1, PML, POU4F1, PPID, PPP1R9A, PRKCD, PRKCE, PRKD1, PRMT1, PROK2, PSMB9, PTPN3, PTPRC, QRFP, RAC2, RASSF10, RB1, RDH11, RPN2, RPS19, RXFP1, S100A8, SACK1D, SERPINA10, SERPINB5, SETD6, SFRP2, SKP2, SLC26A5, SLC5A4, SLC7A10, SLX1B, SMARCD1, SNPH, SNTA1, SPP2, ST3GAL4, STXBP1, SYAP1, SYNGAP1, SYT4, TBX21, TCAP, TF, TGFB1, TGIF2, THEMIS, TIMELESS, TMPRSS11A, TSC2, TSPAN8, UBC, UCHL3, USP45, USP7, VNN1, WAC, WASF1, WIPF3, WNT4, XK, XPA, YBX3, YTHDC2, ZEB2, ZNF174
Column: bt-30-1-98-supple2.xlsx-GO_BP-Unnamed_672

Genes (181): AKAP6, AP3D1, APAF1, APBB1, APEX1, APOE, APOF, ASB4, ATP7A, BAD, BBS4, BCAR1, BLK, BMAL1, BMP4, CACNA1D, CACNG7, CAPZA3, CASP1, CATSPER3, CAV1, CAV3, CCK, CCND1, CD3D, CD4, CDC50A, CDC7, CENPN, CEP290, CLEC7A, CLIC5, COL18A1, COL28A1, CREB3L1, CRYL1, CYP7B1, DACT1, DDA1, DOCK10, DOK5, EIF2AK2, ENC1, EPCAM, FFAR4, GAB2, GATAD2A, GHRL, GPR68, GSK3B, H4C1, HAND2, HBD, HCN1, HIP1R, HNRNPA1, HOXA2, HSPA1L, HTR2A, HUNK, HYAL1, IAPP, IARS1, IFNA21, IL18, IL1R2, ING2, ISL1, ITGA5, ITGAM, ITPR2, JUN, KCNJ10, KIF16B, KIF26B, KRT1, LAMB1, LEF1, LRIG2, LRTM2, MAPKAPK3, MCU, MLLT3, MME, MMP25, MORN2, MRPL1, MSX1, MYL4, NABP2, NAPRT, NEUROG3, NFATC4, NHLRC3, NLN, NPPA, NRP2, NUP54, OGDHL, OR1J1, PAFAH1B1, PCYT1B, PDGFRA, PDX1, PGF, PIK3R1, PIM1, PKNOX1, PLOD2, POU4F2, PPM1F, PRICKLE3, PRKAA1, PRKCD, PRKG1, PSAP, PSMB10, PSMD11, PTGES, PTPN6, PTPRJ, RAF1, RALB, REC8, RGS5, RIMS3, RNF125, RNF2, RPS14, RPS3, RREB1, RRM1, S100B, SERINC2, SERPINB6, SFRP1, SFRP5, SH3GL3, SH3KBP1, SHARPIN, SIX1, SKP1, SLC24A1, SLC26A5, SLC45A2, SLC5A5, SPG7, SPHK1, SPRY4, SPTAN1, ST8SIA1, SYCP3, TACR2, TERF2IP, TGFB1, TGFB1I1, TGFB2, TIGAR, TMEM14B, TMF1, TNF, TNIP3, TP53INP2, TRIB3, TSG101, TUBB2B, TWSG1, UBE2N, UNK, USP13, USP35, USP4, USP46, VAMP1, VPS11, WNT5B, XPC, YTHDF2, YWHAE, ZC3H8, ZNF175
Column: bt-30-1-98-supple2.xlsx-GO_BP-Unnamed_673

Genes (182): AARS2, ACACB, ACTL8, ACVRL1, ADAMTS2, ADAMTS9, AGBL3, AGGF1, ALX4, APOH, ARAF, ATG5, ATP6V0D1, ATRX, BAX, BCL2, BMP2, BPI, BRINP2, C1QL4, C5, CA2, CAMK1D, CD34, CDC45, CDK5R1, COPS3, CTNNBIP1, CXCL10, CXCR4, CYP4F11, DLGAP5, DNAJC3, ERRFI1, FTO, FUZ, FXYD1, FXYD7, FZR1, GDF5, GFM1, GON4L, GORASP1, GSN, H4C15, H4C4, HBE1, HGF, HNRNPA2B1, HOPX, HOXA3, HPRT1, HR, HSF1, HSPA4, HTR2B, ICAM1, IFNAR1, IFT25, IGF1, IGF2, IL23A, ILK, IRAK1, ITCH, ITGA3, ITGAV, JAK2, JUNB, JUP, KCNH2, KCNJ11, LAMB2, LMX1A, LPIN3, MED25, MFN2, MKKS, MLST8, MLXIPL, MMP8, MORF4L2, MS4A3, MSX2, MYO15A, MYO9A, NFE2L1, NPPB, NR1D1, NRP1, NUDT2, OR1B1, OR51E2, OR6A2, PARP14, PAX6, PCOLCE, PCYOX1, PDCL3, PDLIM4, PECR, PGK1, PGLYRP4, PHB1, PIK3CG, PIK3R2, PINK1, PKN1, PLA2G1B, PLA2G3, PLK1, PLPPR4, PMAIP1, PPP1R15B, PPP2R3C, PRKAA1, PRKAA2, PRKCE, PRM3, PRPF40A, PSEN1, PSMD12, PTAFR, RAB7A, RAN, RANBP17, RAP1A, RBBP6, RBM4, RCC2, REG3A, RGS21, RHOA, ROCK2, RPS19, RPS4X, RPS6KA5, RRAGD, RRM2, RSAD2, RSPH1, RYK, SALL1, SELE, SERPINE2, SERPINF1, SHARPIN, SIGLEC10, SKP1, SKP2, SLC2A3, SLC35B2, SLC6A1, SLC6A8, SLC9A1, SMAD1, SMAD3, SOCS5, SOX17, SRI, SSH1, STAMBPL1, SYT7, TBC1D23, TCF7L2, TGFBI, THY1, TIMP1, TLX3, TNFAIP6, TNR, TPGS1, TYRO3, UBE2M, UBE2V1, VAMP2, VCP, WFDC8, XRCC1, ZC3H12A, ZNF177, ZNF236
Column: bt-30-1-98-supple2.xlsx-GO_BP-Unnamed_674

Genes (183): ACADL, ACER2, ACSM3, ADAMTS1, ADIPOR1, AIRE, ALPK1, ANLN, ANXA1, ANXA8L1, APOE, APOLD1, APP, ARHGAP44, ARRDC3, ATP2A2, ATP6AP1, ATXN1, AXIN1, B2M, BCL2, BDNF, BDP1, BLOC1S3, BMF, BMP7, BRSK2, CA7, CAMK2A, CANX, CARD10, CAV3, CC2D1A, CCDC71, CCKAR, CCT6A, CD40, CD74, CDC42, CFLAR, CKAP5, CLEC12B, CNOT9, COLEC11, CRISP2, CRTAM, DDX56, ENPP2, EXO1, FHOD3, FXYD3, FXYD6, FZD9, GDF15, GDF5, H4C6, HBG1, HCAR2, HDAC8, HELT, HIF3A, HNRNPAB, HNRNPK, HOXA4, HPD, HSPA5, HTR2C, IFNAR2, IGFBP2, INHA, INPP5K, INS, ITGA6, ITGAM, ITGAX, ITGB3, JAK3, JMJD8, JUND, KARS1, KCNJ1, KCNK2, KDM3A, LEF1, LGI1, LOXL3, MAPK1, MAPKAPK5, MFHAS1, MINK1, MKKS, MMP9, MRPL44, MT3, MYO9B, NANOS2, NBR1, NCOR1, NFE2L2, NKD2, NLRC5, NRG1, NTN1, OR13H1, OTOP3, PAK5, PAX1, PDE1A, PDP2, PIAS4, PIK3C2A, PIK3C3, PKD1, PKM, PLAG1, PLOD1, PPARG, PPM1F, PRKAB1, PRKCA, PRKD1, PSMC1, PSMD13, PTEN, PTPN11, PTS, PZP, RADIL, RANBP3, RANGAP1, RAP1B, RAP1GDS1, RBBP7, RBM26, RBM38, RDX, RIC8A, ROCK2, RPS6KA4, RPS6KB1, RRAGD, RRAS, RTN4, SCG2, SECISBP2, SELENOS, SERPINB8, SFRP2, SHH, SLAMF1, SLC26A6, SLC2A5, SLC30A1, SLC6A4, SLC8A2, SMAD2, SMAD6, SNAP29, SNX6, SRP14, STAC, STIL, SUSD4, TAS2R13, TCP1, TGFBR1, TIMELESS, TIMP2, TMEM109, TMEM38B, TMSB4X, TNP1, TREM2, UBB, UBE2J1, UCHL1, VAMP7, VHL, VRK3, WNK1, WNT3A, XRCC2, ZNF189
Column: bt-30-1-98-supple2.xlsx-GO_BP-Unnamed_675

Genes (182): ABCD3, ACTN1, APLN, APOE, AREG, ARF4, ARHGAP19, ARHGEF7, ARID1A, ATAD2B, ATP6V0A1, ATP6V1G1, ATRAID, BAX, BBS7, BCOR, BCR, BMP6, BMP8A, BRAF, BRINP3, BTC, CA12, CAPZA1, CARNS1, CASP2, CCDC47, CCNI2, CCR2, CD28, CD3E, CD47, CDC42, CNOT11, CRIM1, DEK, DENR, DHFR, DLGAP2, DNAJB2, DOK4, DOK5, DTL, EHD4, EIF6, FFAR4, FXYD5, FZD4, GAL3ST1, GDF6, GOLPH3, GPRC5C, H1-6, H4C12, HBG2, HGS, HHIP, HIP1R, HNRNPD, HOXA5, HPGD, HRH4, HRNR, HSPA8, HUS1, ID1, IFNB1, IGF2, IL33, IL36G, INHBA, INPP5B, IRF5, ITGB1, ITGB2, JMJD4, JUN, JUP, KCNJ2, KLHL8, LBH, MAP4K4, MAPK3, MAPKAPK2, MBD5, MCTP1, MED1, METTL16, MMAB, MMP12, MPPE1, MT-ND3, NAV3, NFIB, NFKBID, NOX4, NPPC, NUP37, OVCH2, PAF1, PARD6A, PAX2, PDGFRB, PECR, PGLYRP1, PIAS1, PIK3CA, PIM1, PKD2, PKNOX1, PLAGL1, PLEKHA1, PLOD2, PML, POLG, POLR3GL, PPP1R12A, PRKAB2, PRKCI, PRKD1, PSMC2, PSMD10, PSME1, PTBP1, RAB5A, RAD23B, RAP1A, RAP2A, RBM10, RBPJ, RBPMS2, REEP2, REG1A, RETN, RGL2, RNF31, RNF8, RPS9, S100A9, SATB1, SCCPDH, SCD, SCN1B, SEMA3B, SEMA3E, SERPINB9, SFI1, SFTPA1, SHISA2, SHOX2, SIX1, SKP2, SLC11A1, SLC1A5, SLC30A2, SLC8A1, SLIT1, SMAD3, SMAD7, SOCS5, SPG11, STIM1, STMND1, SUFU, TBX4, TGFBR2, TIMP3, TLR10, TMBIM6, TNP2, TRAF6, TRPA1, TRPC1, UBE2B, UCN, ULBP2, VPS11, WFS1, XRCC3, ZDHHC1, ZNF202, ZNF622
Column: bt-30-1-98-supple2.xlsx-GO_BP-Unnamed_676

Genes (186): ABCC8, ABHD5, ACVR1, ANOS1, APBB1, APEH, ARHGAP40, ARL3, ARMC9, ARRB2, ASAH2B, ASH1L, ATP7A, AXIN2, BAG6, BCAR1, BGLAP, BGN, BMP4, BMP7, CABP4, CACNA1A, CAND1, CARD18, CASP1, CAV1, CBLL1, CCN1, CD3G, CD40, CD63, CD80, CDK1, CHCHD3, CREB3L2, CRLF2, CTDSP1, CUEDC2, DERL3, DLGAP1, ENPP2, EOMES, ERBIN, FBXW5, FLG2, FTO, FXYD4, FZD7, GPAM, GPR173, GZF1, H4C11, HAS1, HBQ1, HNRNPK, HOXA7, HPRT1, HSPA1A, HSPB1, IAPP, ID1, IGF2, IGF2R, INHBB, INPP5D, IRF7, IRGM, ISG15, ITGB2, ITGB3, ITSN1, JAK2, JKAMP, JMJD8, JUNB, KCNA5, KCNJ3, KCNQ1, KRTAP1-3, LGR6, LILRA5, MAG, MAP4K2, MBD3, MMP14, MNDA, MYH6, MYOM1, NAV1, NDC1, NEURL1, NGF, NPR1, OTUD4, OVCH1, PAK1, PAX6, PBX1, PCSK5, PDC, PDGFC, PDPK1, PELI1, PEX2, PGLYRP1, PHB1, PHOX2B, PICK1, PIK3CB, PIK3R4, PKHD1, PKM, PKP4, PLAGL2, PLCD1, PLN, PLPP7, PPP1R12B, PRKACA, PRKAR1A, PRKCA, PRKCI, PRKCZ, PRSS2, PSMC2, PSME2, PTCH1, PTGS2, PTTG1IP, RAD23A, RAD51C, RAET1G, RASA1, REG1B, RELA, RHNO1, RIF1, RIMS2, RNF135, RPL10, RPS15A, S100A10, SCN5A, SELENOS, SERPINB10, SHISA6, SIX3, SLAMF8, SLC10A1, SLC11A1, SLC30A3, SLC6A18, SLC8A3, SLK, SLPI, SMAD4, SNAI2, SNX8, SPAG9, STK10, STMN1, STPG1, SYP, TBPL1, TERF1, TGFBR3, TIFA, TIMP4, TMEM100, TMEM106B, TOP2A, TRO, TRPC3, TRPV4, TUT7, UCHL1, UCHL5, ULBP1, UPF3B, UVRAG, VDAC2, XRCC4, YARS1, ZFAND2A, ZNF205, ZPR1
Column: bt-30-1-98-supple2.xlsx-GO_BP-Unnamed_677

Paper: PMC8724844 (part 114 of 138)
